Paper: PMC8067910
Gene lists read by software from the paper's tables and supplementary files (Rummagene). Names were converted to human gene symbols, whatever the organism studied; row order is not kept.

Column: peerj-09-10953-s001.xlsx-Sheet1-SP42; peerj-09-10953-s001.xlsx-Sheet1-LP42
Caption: qPCR data  Click here for additional data file
Genes (5): ANGPTL2, DUSP6, FOSL2, GHRH, SPRY4
